Paper: PMC12302885
Gene lists read by software from the paper's tables and supplementary files (Rummagene). Names were converted to human gene symbols, whatever the organism studied; row order is not kept.

Column: 12935_2025_Article_3923.nxml-Table_1-Regulator
Genes (11): METTL14 ALKBH5 YTHDF2 WTAP YTHDF1 METTL3 IGF2BP2 YTHDF3 FTO IGF2BP1 VIRMA
